Paper: PMC12065243
Gene lists read by software from the paper's tables and supplementary files (Rummagene). Names were converted to human gene symbols, whatever the organism studied; row order is not kept.

Column: 13048_2025_1668_MOESM1_ESM.docx-1-Target
Genes (6): CD8A CTLA4 GAPDH SMARCA5 THBS1 VSIR
